Gene lists read by software from the paper's tables and supplementary files (Rummagene). Names were converted to human gene symbols, whatever the organism studied; row order is not kept.

Genes (5): AIRE NLRP1 PSTPIP1 RNASEH2B DOCK8
Column: 12969_2025_Article_1169.nxml-Table_2-Gene

Paper: PMC12639710
